Paper: PMC12213048
Source: Rummagene, which extracts columns of genes from supplementary tables. Genes are given as human symbols even where the study used another organism, and not in the table's order.

Column: AV2025-7990876.nxml-Table_2-Interaction_partner
Genes (10): BRCA1, BRCA2, BSG, ESR1, TLR1, TLR2, TLR4, TLR6, TMPRSS2, TP53
